Paper: PMC4285891
Source: Rummagene, which extracts columns of genes from supplementary tables. Genes are given as human symbols even where the study used another organism, and not in the table's order.

Column: jmedgenet-2014-102755.nxml--Gene
Caption: **Table 1**  A comprehensive list of primary ciliary dyskinesia (PCD)-related genesDNAI1DNAH5DNAI2TXNDC3 (NME8)DNAL1CCDC114ARMC4CCDC151CCDC103KTU (DNAAF2)LRRC50 (DNAAF1)DNAAF3DYX1C1HEATR2LRRC6ZMYND10SPAG1C21orf59CCDC39CCDC40CCDC164CCDC65RSPH4ARSPH9RSPH1HYDINDNAH11RPGROFD1CCNO
Genes (27): CCDC39, CCDC40, CCNO, CFAP298, DNAAF11, DNAAF19, DNAAF3, DNAAF4, DNAAF5, DNAH11, DNAH5, DNAI1, DNAI2, DNAL1, DRC1, DRC2, HYDIN, ODAD1, ODAD2, ODAD3, OFD1, RPGR, RSPH1, RSPH4A, RSPH9, SPAG1, ZMYND10
